Paper: PMC11842346
Source: Rummagene, which extracts columns of genes from supplementary tables. Genes are given as human symbols even where the study used another organism, and not in the table's order.

Column: fcell-12-1531797.nxml-TABLE_1-Proteasome_complex_TYPE
Genes (34): PSMD8, PSMD13, PSME4, PSMC1, PSMA3, PSMC6, PSMA8, PSMD7, PSME3, PSMA2, ADRM1, PSMB5, PSMB1, PARK7, PSMA7, PSMC3, PSMB4, PSME2, PSMB3, PSMD11, NQO1, PSMA1, PSMB7, PSMC5, PSMC4, PSMD6, PSMD12, PSMD3, PSMD14, PSMA4, PSMD1, PSMB2, PSMA5, PSMD4
